Paper: PMC9842630
Source: Rummagene, which extracts columns of genes from supplementary tables. Genes are given as human symbols even where the study used another organism, and not in the table's order.

Column: 41598_2023_27378_MOESM1_ESM.docx-0-gene
Caption: of the samples in two different runs, in the absence of outliers (Supplementary Fig. **S1**)  Supplementary Information 1
Genes (6): CD80, EGR2, LIPC, OR2W3, RCVRN, ZNF586
